Source: Rummagene, which extracts columns of genes from supplementary tables. Genes are given as human symbols even where the study used another organism, and not in the table's order.

Genes (6): KCNS3 RSAD2 SGPP2 ANOS1 DAPK1 FSTL1
Column: 1471-2350-14-122-S8.docx-1-Gene; 1471-2350-14-122.nxml--Gene
Caption: associated with FEV1 at a nominal P < 0.02 in European-American participants (P-value range: 2.**8**)  Additional file 8: Table S5The most statistically significant associations (nominal P < 2.0 × 10-02) between single nucleotide polymorphisms in vitamin D-responsive genes and FEV1 for a) European-Americans and b) African-Americans (all SNPs, including redundant SNPs are shown)  Click here for file

Genes (8): SGPP2 FSTL1 KCNS3 KLF4 SLITRK6 PTGER2 RSAD2 EMB
Column: 1471-2350-14-122-S12.docx-0-Gene_Name
Caption: lung function identified through gene ontology analysis and literature reviews (Additional files 11 and **12**)  Additional file 12: Table S9Evidence Supporting the Role in Lung Health and/or Regulation by Glucocorticoids For Genes Differentially Expressed by Serum Vitamin D  Click here for file

Genes (9): SGPP2 ANOS1 DTX4 EMB DAPK1 FSTL1 KCNS3 PTGER2 SLITRK6
Column: 1471-2350-14-122-S4.docx-1-Unnamed_0
Caption: × serum 25(OH)D interaction analyses are presented in the additional file only (Additional files **4**)  Additional file 4: Table S3SNP by 25(OH)D interactions associated with the FEV1 phenotype in a) European-Americans, and b) African-Americans  Click here for file

Genes (8): DAPK1 FSTL1 KCNS3 PTGER2 SGPP2 ANOS1 DTX4 EMB
Column: 1471-2350-14-122-S5.docx-1-Unnamed_0
Caption: obstruction or individuals with lower quality spirometry (lower reproducibility scores). Exploratory SNP × serum 2**5**  Additional file 5: Table S4SNP by serum 25(OH)D interactions in association with the FEV1/FVC phenotype in a) European-Americans, and b) African-Americans  Click here for file

Genes (13): SLITRK6 KLF4 FSTL1 DAPK1 RSAD2 ANOS1 DTX4 CST6 SGPP2 EMB KCNS3 TMEM40 PTGER2
Column: 1471-2350-14-122-S3.docx-0-Gene
Caption: SNPs within 100 kb of the 1**3**  Additional file 3: Table S2The distribution of studied SNPs in Thirteen Vitamin D-responsive Genes for European- and African-American Ancestry Groups in the Health ABC Cohort Study  Click here for file

Paper: PMC3907038
